Gene lists read by software from the paper's tables and supplementary files (Rummagene). Names were converted to human gene symbols, whatever the organism studied; row order is not kept.

Genes (27): HSD17B4 GBP1 PYCR1 ALDH5A1 PPIE IAPP SERPINC1 PEX12 AADAT PLEC LIMK2 IDH3B PRH1 CSNK2A2 ZDHHC2 GPR176 ADAM17 KANK1 LTA4H PIGH CBLN2 PTP4A1 CHKA ABCC3 ABCC1 SLC31A1 UGT3A2
Column: 41388_2019_868_MOESM2_ESM.xlsx-Supplementary_Table_1-Unnamed_75
Caption: frequency of copy number gains and losses recapitulated findings from previous studies (Supplementary Fig. **1a–d**)  Supplementary Tables (PDF)

Genes (25): PNMT RIGI PPIH NIM1K CHRM1 PRH2 PPM1A PMP2 LUM OR2H2 RGS9 SLC25A37 SLC31A2 CTF1 IGFBP6 PCYT2 INSM1 HSPA4 MYH11 GASK1B ATP1A1 FBXO15 TPO MB GBP2
Column: 41388_2019_868_MOESM2_ESM.xlsx-Supplementary_Table_1-Unnamed_76
Caption: frequency of copy number gains and losses recapitulated findings from previous studies (Supplementary Fig. **1a–d**)  Supplementary Tables (PDF)

Genes (29): GBP3 KRTAP15-1 ASIC5 EIPR1 H4C9 NUBP1 PPP2R5C HSPA9 PTHLH CLNS1A ATP1A2 STX7 MCM5 CAP1 SCARA3 POLR2K DIMT1 OIP5 RAC3 CTRB1 SLC24A2 RANBP3L MED1 EIF6 CACNA1G INHBC CRAT LYZ DOK6
Column: 41388_2019_868_MOESM2_ESM.xlsx-Supplementary_Table_1-Unnamed_77
Caption: frequency of copy number gains and losses recapitulated findings from previous studies (Supplementary Fig. **1a–d**)  Supplementary Tables (PDF)

Genes (27): PPP2R5E ITGA5 RICTOR DMGDH CNTF NDUFAB1 NDST1 MFNG ATP1A4 GALNT7 LRRC41 GFI1 BAHD1 KCTD9 UCN PTMS CTSL RAD51C H2AC13 SPAG9 DDO ITPA RNF152 DCAF12 MAPK7 CTRL POU5F1B
Column: 41388_2019_868_MOESM2_ESM.xlsx-Supplementary_Table_1-Unnamed_78
Caption: frequency of copy number gains and losses recapitulated findings from previous studies (Supplementary Fig. **1a–d**)  Supplementary Tables (PDF)

Genes (28): SNX3 ATP1B1 PIWIL2 ITGA7 PTPN6 RIMOC1 COX8A CYBA RFNG H2AC15 MDM2 RANBP6 FAN1 PKIA KCNB1 MGAT3 CLDN22 HTR4 GJA5 NDUFB10 PRKCH DEFB4B IPO11 VSNL1 MTMR4 SF3A3 CTSV MAP2K3
Column: 41388_2019_868_MOESM2_ESM.xlsx-Supplementary_Table_1-Unnamed_79
Caption: frequency of copy number gains and losses recapitulated findings from previous studies (Supplementary Fig. **1a–d**)  Supplementary Tables (PDF)

Genes (25): RNGTT EBNA1BP2 ELP3 ATP5PB NME3 CYLD LGMN METTL1 MIF SLC16A6 XDH PRPSAP2 BOD1L2 ITGB7 KCNG1 RPL38 PTPRO GJA8 IK DNAI1 H2AC14 CPT1A MAPKBP1 GCNT4 PTK2
Column: 41388_2019_868_MOESM2_ESM.xlsx-Supplementary_Table_1-Unnamed_80
Caption: frequency of copy number gains and losses recapitulated findings from previous studies (Supplementary Fig. **1a–d**)  Supplementary Tables (PDF)

Genes (27): NME4 KITLG CYLC2 CD164 KCNQ2 INTS10 H2AC16 DCHS2 SPINK4 KRTAP13-4 ITPR2 IL3 SLC30A3 MMP11 MRPL12 POLK GCLM ECI1 CRYAB PSEN1 KIF2C GOLGA8A PSMB3 SLC16A5 ATP6V0B PEX5 PTGR3
Column: 41388_2019_868_MOESM2_ESM.xlsx-Supplementary_Table_1-Unnamed_81
Caption: frequency of copy number gains and losses recapitulated findings from previous studies (Supplementary Fig. **1a–d**)  Supplementary Tables (PDF)

Genes (29): IL4 POTED H2AC6 KCNS1 NTHL1 GNAI3 MN1 PEX2 PSMA3 DHX29 PSMD3 NOG SMIM21 PZP ADGRB2 MIP DHODH DAPK1 CCN6 CST6 FOXJ3 PXDN HPF1 RPS6KB1 CCDC25 PLCXD3 RTF1 KCNJ8 CD274
Column: 41388_2019_868_MOESM2_ESM.xlsx-Supplementary_Table_1-Unnamed_82
Caption: frequency of copy number gains and losses recapitulated findings from previous studies (Supplementary Fig. **1a–d**)  Supplementary Tables (PDF)

Genes (27): LAMA5 MMP17 NTN3 TSPOAP1 AK3 SCN4A HCN1 DDX4 PSMD11 KIF5A PSMC1 KLF11 INTS9 CYFIP1 MPST NQO1 IL5 GNAT2 H2AC4 BCL9 CTNND1 RAD21 RAD52 VNN2 SCMH1 MARCHF1 KRTAP7-1
Column: 41388_2019_868_MOESM2_ESM.xlsx-Supplementary_Table_1-Unnamed_83
Caption: frequency of copy number gains and losses recapitulated findings from previous studies (Supplementary Fig. **1a–d**)  Supplementary Tables (PDF)

Genes (28): C5orf34 RAB5C KRAS MGA LBP DBH MAST2 H2AC17 NHERF1 RPL7 GNG5 VNN1 SGTB OR1F1 NEIL3 SEPTIN1 KRTAP8-1 CSGALNACT1 SEC14L1 CTSW ABCD4 IL9 KDM5A MMP19 MYH9 MAP4K3 BGLAP HMSD
Column: 41388_2019_868_MOESM2_ESM.xlsx-Supplementary_Table_1-Unnamed_84
Caption: frequency of copy number gains and losses recapitulated findings from previous studies (Supplementary Fig. **1a–d**)  Supplementary Tables (PDF)

Genes (27): BMP8B RECQL IL13 UBAP1 HR AGGF1 FBXW7 DDB1 RPL8 DNASE1 KRT1 OR2C1 KRTAP11-1 NCDN RAD51D MC3R NCOA1 SECTM1 MSI1 SARDH COG1 RAD51B NAGA VPS39 GSTM1 WASF1 ANXA2R
Column: 41388_2019_868_MOESM2_ESM.xlsx-Supplementary_Table_1-Unnamed_85
Caption: frequency of copy number gains and losses recapitulated findings from previous studies (Supplementary Fig. **1a–d**)  Supplementary Tables (PDF)

Genes (27): ASAP2 TMEM144 ENTREP2 H2BC13 TAAR5 PARN MOK KRT2 PBK KRTAP19-1 DNASE1L2 GSTM2 CHMP5 RPL30 BRDT DDX6 DNM1 SZT2 MVK RECQL5 RARA IRF1 SRSF2 MMP9 NCF4 SCNN1A WDR41
Column: 41388_2019_868_MOESM2_ESM.xlsx-Supplementary_Table_1-Unnamed_86
Caption: frequency of copy number gains and losses recapitulated findings from previous studies (Supplementary Fig. **1a–d**)  Supplementary Tables (PDF)

Genes (28): RPL19 KCNN2 ST8SIA1 SDC2 SLC5A6 KRT3 MYBL2 ARID4A TMA16 GSTM3 DYNC1LI2 EQTN MYBPC1 TBX4 MACF1 C1QA CCNDBP1 DDX10 SGSH TBX18 PDPK1 H2BC15 ZNF395 CPLX4 NDUFA6 KRTAP13-2 ECM2 DEPDC1B
Column: 41388_2019_868_MOESM2_ESM.xlsx-Supplementary_Table_1-Unnamed_87
Caption: frequency of copy number gains and losses recapitulated findings from previous studies (Supplementary Fig. **1a–d**)  Supplementary Tables (PDF)

Genes (28): DPEP1 MMACHC PHKB MYF5 C1QB BIN3 EIF2B4 TAAR2 DRG1 MYT1 KRTAP13-3 GSTM4 RPL23A H2BC14 BDP1 KRT4 UFSP2 TNPO1 SLC2A3 DHCR7 ST3GAL1 BNC2 SMARCD2 TOR1A ATP9B NPAP1 TMEM94 RTN1
Column: 41388_2019_868_MOESM2_ESM.xlsx-Supplementary_Table_1-Unnamed_88
Caption: frequency of copy number gains and losses recapitulated findings from previous studies (Supplementary Fig. **1a–d**)  Supplementary Tables (PDF)

Genes (25): E2F4 MYF6 DDX60 SLA NFATC2 NEFH HYPK ERBIN TAF1B PHKG2 GSTM5 SLC6A12 MRC2 HAUS6 KRT5 MYCBP LECT2 C1QC SEL1L LPAR1 SUMO2 KRTAP23-1 DLAT MTUS1 RPL27
Column: 41388_2019_868_MOESM2_ESM.xlsx-Supplementary_Table_1-Unnamed_89
Caption: frequency of copy number gains and losses recapitulated findings from previous studies (Supplementary Fig. **1a–d**)  Supplementary Tables (PDF)

Genes (26): MYL2 LMNB1 HMGN3 TRMT9B CDKN2AIP GTF2B COX7A2L HEYL NKX2-2 E4F1 CCL1 SLC6A13 HELZ KRT6A SRSF5 SNTB1 TMEM87A PKD1 SOX9 NF2 C8A S1PR3 APTX KRTAP6-1 DLG2 NLN
Column: 41388_2019_868_MOESM2_ESM.xlsx-Supplementary_Table_1-Unnamed_90
Caption: frequency of copy number gains and losses recapitulated findings from previous studies (Supplementary Fig. **1a–d**)  Supplementary Tables (PDF)

Genes (26): RPAP1 SIX1 NNAT CCAR2 CNTLN EMP2 MYL6 SNU13 LNPEP AGO1 SPAG1 KRT6B H2BC9 DPAGT1 ITGB1BP1 CCL2 SRP68 MEGF9 ZSWIM6 SLCO1A2 PLK1 C8B MED13 MED23 HMGCS2 KRTAP6-2
Column: 41388_2019_868_MOESM2_ESM.xlsx-Supplementary_Table_1-Unnamed_91
Caption: frequency of copy number gains and losses recapitulated findings from previous studies (Supplementary Fig. **1a–d**)  Supplementary Tables (PDF)

Genes (25): ERCC4 KRT7 ELAVL2 CACNA1E SLC8A3 HSD3B1 NRXN1 LOX OSM CCDC152 KRTAP6-3 LRP2BP MYO1A ANKRA2 FOCAD NTSR1 TOM1L1 CCL3 SOX5 SH2D4A SSTR2 PMM2 FHL5 DRD2 SQLE
Column: 41388_2019_868_MOESM2_ESM.xlsx-Supplementary_Table_1-Unnamed_92
Caption: frequency of copy number gains and losses recapitulated findings from previous studies (Supplementary Fig. **1a–d**)  Supplementary Tables (PDF)

Genes (26): CACNA1S VAMP1 BLOC1S6 PPP1R12A OTOF OPRL1 CD180 HSD3B2 TBCD UBE2R2 TOB1 CCL3L1 ENDOG KRT8 PDGFC EEF1G TRAPPC3 MCCC2 STK3 PPL AKAP7 KRTAP19-2 FANCA PDLIM2 PDGFB SLC10A1
Column: 41388_2019_868_MOESM2_ESM.xlsx-Supplementary_Table_1-Unnamed_93
Caption: frequency of copy number gains and losses recapitulated findings from previous studies (Supplementary Fig. **1a–d**)  Supplementary Tables (PDF)

Genes (28): TEKT2 SNAPC1 DCAF7 OXT TBX2 ENG EBF2 SMAD5 CENPK ATG5 CAPZA1 NAB2 KRT18 TAF2 KRTAP19-3 HSBP1L1 SPATA6L PPP4C CRIPT IGSF3 FSTL5 TEAD4 PI4KA H2BC17 GREM1 FOXF1 CCL4 MARK2
Column: 41388_2019_868_MOESM2_ESM.xlsx-Supplementary_Table_1-Unnamed_94
Caption: frequency of copy number gains and losses recapitulated findings from previous studies (Supplementary Fig. **1a–d**)  Supplementary Tables (PDF)

Genes (27): FOXL1 MAN2A1 PMM1 PRKCB ROCK2 RPUSD2 PAX1 TIMP2 TNFRSF1A KRTAP19-4 H3C1 STOX2 CCN1 ELOC CTTN GNL2 KIAA0408 ABCA10 STOM FHIP2B KRT81 SMU1 ARHGEF28 SPTB CAPZB CCL5 NACA
Column: 41388_2019_868_MOESM2_ESM.xlsx-Supplementary_Table_1-Unnamed_95
Caption: frequency of copy number gains and losses recapitulated findings from previous studies (Supplementary Fig. **1a–d**)  Supplementary Tables (PDF)

Genes (28): TK1 CASQ1 MAP1B FOXC2 TP53I3 ESRRA PCK1 SLC30A5 MAPK3 IL12RB2 CFAP97 FANCC H3C4 CDC37L1 C18orf63 ZNF691 KRT82 NAP1L1 TGFB3 TERF1 SEPTIN5 TPI1 ZBTB24 HMBOX1 CCL7 TUBGCP4 KRTAP19-5 ABCA9
Column: 41388_2019_868_MOESM2_ESM.xlsx-Supplementary_Table_1-Unnamed_96
Caption: frequency of copy number gains and losses recapitulated findings from previous studies (Supplementary Fig. **1a–d**)  Supplementary Tables (PDF)

Genes (27): TG FUS FNIP2 MCC MRPL33 TNFAIP2 JAK1 KRT83 NFYB PCNA POLR2F CENPH PRM1 ABCA8 UTP11 TULP3 AXIN2 FANCG DENND4C EHD4 NUDT18 ETS1 H3C3 CCL8 CASQ2 KRTAP19-6 SNAP91
Column: 41388_2019_868_MOESM2_ESM.xlsx-Supplementary_Table_1-Unnamed_97
Caption: frequency of copy number gains and losses recapitulated findings from previous studies (Supplementary Fig. **1a–d**)  Supplementary Tables (PDF)

Genes (27): KLF10 BABAM2 SH3RF1 VWF FIG4 CCL11 TMEM69 PPARA NOS1 JUN H3C6 RUNX3 PPM1D MEF2C TRAF3 PCSK2 GALNS UBAP2 DOCK5 FAU ATP5PD GPBP1 KRTAP19-7 KRT84 DUOX2 PRM2 FBP1
Column: 41388_2019_868_MOESM2_ESM.xlsx-Supplementary_Table_1-Unnamed_98
Caption: frequency of copy number gains and losses recapitulated findings from previous studies (Supplementary Fig. **1a–d**)  Supplementary Tables (PDF)

Genes (26): MAPK1 PREPL RXFP1 FKTN MSH3 KRT85 CD1A CNOT2 FGF23 TPD52 PLGRKT HPCAL4 APPBP2 PRSS8 TSHR CASP8AP2 DRC4 KCNA2 CBX4 H3C11 ANKRD55 MS4A2 PDYN CCL13 MYEF2 KRTAP20-1
Column: 41388_2019_868_MOESM2_ESM.xlsx-Supplementary_Table_1-Unnamed_99
Caption: frequency of copy number gains and losses recapitulated findings from previous studies (Supplementary Fig. **1a–d**)  Supplementary Tables (PDF)

Genes (27): TRDN NTS GCSH CD1B KRTAP20-2 FEZ2 MAPK11 VRK1 TRHR PFDN4 REEP4 CMPK1 NAIP SPCS3 FDX1 PTCD2 DNAH17 RBBP6 CCL14 MFAP5 FCN1 H3C8 ZNG1A KRT86 GNA13 NDUFAF1 KCNA3
Column: 41388_2019_868_MOESM2_ESM.xlsx-Supplementary_Table_1-Unnamed_100
Caption: frequency of copy number gains and losses recapitulated findings from previous studies (Supplementary Fig. **1a–d**)  Supplementary Tables (PDF)

Genes (27): PRODH OAS1 SOCS5 CD1C KCNA10 LALBA RGS9 RPL3L PI3 TRAPPC11 CD300C ELOVL7 KRTAP21-1 NDUFA2 H3C12 TRPS1 GFER SYNCRIP CCL15 WARS1 NUSAP1 FCN2 USP5 KLHL9 STMN4 FEN1 SPATA6
Column: 41388_2019_868_MOESM2_ESM.xlsx-Supplementary_Table_1-Unnamed_101
Caption: frequency of copy number gains and losses recapitulated findings from previous studies (Supplementary Fig. **1a–d**)  Supplementary Tables (PDF)

Genes (27): EMC4 H3C10 KCNC4 GLG1 FGF3 KRTAP21-2 GFUS NEUROG1 XRCC3 GREB1 TRIT1 IFNK PLAGL2 MLF2 CD1D FAM86B1 PVALB LDHB CCL16 OAS2 SLC35A1 GALR2 TRAPPC13 CENPU RPS2 FOXE1 TLK2
Column: 41388_2019_868_MOESM2_ESM.xlsx-Supplementary_Table_1-Unnamed_102
Caption: frequency of copy number gains and losses recapitulated findings from previous studies (Supplementary Fig. **1a–d**)  Supplementary Tables (PDF)

Genes (25): OAS3 LAPTM4A SPHK1 PLCB4 H3C2 CD1E IRAG2 ATG10 MLANA RPS15A LONRF1 SSPN KCND3 FGF4 YY1 FUT9 KRTAP22-1 CCL18 COL14A1 SPTBN5 MYORG POLG2 RAC2 GNAO1 RHBDL2
Column: 41388_2019_868_MOESM2_ESM.xlsx-Supplementary_Table_1-Unnamed_103
Caption: frequency of copy number gains and losses recapitulated findings from previous studies (Supplementary Fig. **1a–d**)  Supplementary Tables (PDF)

Genes (27): FPGS H4C1 ADPRS RIC1 P2RX4 KRTAP20-3 ACSM3 UTP15 UQCRB CTDSPL2 LRP1 GOT2 ZBTB25 MAP9 CD2 RANBP1 PLCG1 CD300A LEPR KLRC4 CCL23 TRAF3IP2 RNF144A PAM CHMP7 SOCS3 FKBP2
Column: 41388_2019_868_MOESM2_ESM.xlsx-Supplementary_Table_1-Unnamed_104
Caption: frequency of copy number gains and losses recapitulated findings from previous studies (Supplementary Fig. **1a–d**)  Supplementary Tables (PDF)

Genes (26): CD247 KLF13 DPF3 SMPDL3A SALL1 H4C4 ZCCHC9 MTMR4 YWHAZ PLTP VPS37A PCDH1 WWC2 SDF2 DDX42 RANGAP1 FXN AIRIM GP2 FLI1 PPFIBP1 DMRT3 TACSTD2 SNX17 P2RX7 LRP6
Column: 41388_2019_868_MOESM2_ESM.xlsx-Supplementary_Table_1-Unnamed_105
Caption: frequency of copy number gains and losses recapitulated findings from previous studies (Supplementary Fig. **1a–d**)  Supplementary Tables (PDF)

Genes (24): PCDHGC3 DUOX1 NKX2-6 PNRC1 FOLR1 MCL1 CD5L CDCA8 SCNN1B YBX3 ZNF7 CTSA NR5A1 SUPT7L ZBED3 DMRTA1 GPR68 GRIN2A PA2G4 CEP44 RFPL1 SLC16A6 PPM1E H4C6
Column: 41388_2019_868_MOESM2_ESM.xlsx-Supplementary_Table_1-Unnamed_106
Caption: frequency of copy number gains and losses recapitulated findings from previous studies (Supplementary Fig. **1a–d**)  Supplementary Tables (PDF)

Genes (25): ARSG H4C12 ZNF16 FUT7 MAGEL2 PPP1R3D PEBP1 RPL3 CD48 SCNN1G SGCZ ASCC3 METTL1 LRRC19 FOLR2 GSPT1 MOV10 RNF220 PCSK1 SNX25 GFM2 PREB TCL1A SLC16A5 DYRK4
Column: 41388_2019_868_MOESM2_ESM.xlsx-Supplementary_Table_1-Unnamed_107
Caption: frequency of copy number gains and losses recapitulated findings from previous studies (Supplementary Fig. **1a–d**)  Supplementary Tables (PDF)

Genes (26): PEBP4 GTF3C1 FOLR3 POPDC1 MGP MND1 PSCA GPRC5A GPR65 PAH SPZ1 GGA3 DLL4 PRNP PDE6A CD53 EVA1B H4C11 MAPK12 MSH4 SRL SHMT1 LRPPRC NOL6 GALT SLC16A3
Column: 41388_2019_868_MOESM2_ESM.xlsx-Supplementary_Table_1-Unnamed_108
Caption: frequency of copy number gains and losses recapitulated findings from previous studies (Supplementary Fig. **1a–d**)  Supplementary Tables (PDF)

Genes (26): HAGH PDIA6 CD58 CD163 SBF1 INO80 PDGFRB MGST1 SYNGR2 GAS1 SEC63 NUMB PSMA7 SLC6A4 PAWR FZD6 MOB3B ABCA6 CDCA2 POMGNT1 FTH1 TKTL2 NFIA H4C3 NDUFAF2 SIAH1
Column: 41388_2019_868_MOESM2_ESM.xlsx-Supplementary_Table_1-Unnamed_109
Caption: frequency of copy number gains and losses recapitulated findings from previous studies (Supplementary Fig. **1a–d**)  Supplementary Tables (PDF)

Genes (27): PPP1R14D FUT4 CEP162 SLC5A1 SMARCE1 HAS3 CBR4 MIP NR6A1 NGF MAP7D1 CAAP1 ADAM21 ABCA5 CDA LY6D KGD4 SLC5A2 CDK17 KRTAP26-1 CEBPZ PTGIS HGS MED21 PFDN1 H4C8 ESCO2
Column: 41388_2019_868_MOESM2_ESM.xlsx-Supplementary_Table_1-Unnamed_110
Caption: frequency of copy number gains and losses recapitulated findings from previous studies (Supplementary Fig. **1a–d**)  Supplementary Tables (PDF)

Genes (24): CDC20 FBXO16 GCNT1 GDF3 CAPN15 MMP19 STAT3 MTMR10 PTK6 SLC25A3 H4C2 NHLH2 SLC37A4 ANKRD6 KCTD2 SMTN FHDC1 DMAP1 HBA1 ADAM20 JRK ERMP1 PGGT1B CYTH1
Column: 41388_2019_868_MOESM2_ESM.xlsx-Supplementary_Table_1-Unnamed_111
Caption: frequency of copy number gains and losses recapitulated findings from previous studies (Supplementary Fig. **1a–d**)  Supplementary Tables (PDF)

Genes (24): SPN CDC42EP3 C8orf48 ZNF770 RIMS1 PLA2G1B ZSWIM5 CDC42 H4C5 PTPN1 SLC5A4 SNX18 IFT74 EIF3H MYL6 NHERF1 HBA2 MMD LRRC32 CLSTN3 GGTA1 PIK3R1 NOTCH2 STAT5A
Column: 41388_2019_868_MOESM2_ESM.xlsx-Supplementary_Table_1-Unnamed_112
Caption: frequency of copy number gains and losses recapitulated findings from previous studies (Supplementary Fig. **1a–d**)  Supplementary Tables (PDF)

Genes (25): R3HCC1 PITX1 CDKN2C DGAT1 NRAS SSTR5 STAT5B CGREF1 DDX60L FCHO2 H4C13 MYO1A HIVEP3 DOP1A PDCD1LG2 B4GALT1 PTPRA CDC42EP4 HAUS2 PMCH HBM COG1 DLK1 C2CD5 SLC7A4
Column: 41388_2019_868_MOESM2_ESM.xlsx-Supplementary_Table_1-Unnamed_113
Caption: frequency of copy number gains and losses recapitulated findings from previous studies (Supplementary Fig. **1a–d**)  Supplementary Tables (PDF)

Genes (25): RECQL5 GPBP1L1 NAB2 NAF1 GNG3 ZNF292 RAB3C SUPT6H CD52 PYGB GLDC LGI3 NOL11 GPAA1 NCAPD2 ROR1 POLE CCNK SULT1A2 SLC25A1 DOCK8 RMDN3 H4C7 SIX2 HBQ1
Column: 41388_2019_868_MOESM2_ESM.xlsx-Supplementary_Table_1-Unnamed_114
Caption: frequency of copy number gains and losses recapitulated findings from previous studies (Supplementary Fig. **1a–d**)  Supplementary Tables (PDF)

Genes (24): DCAF5 CLSPN TADA2A PPP1CC NACA RIPK2 DNAJC17 OVGP1 WDR17 GRIA4 POU4F3 HBZ CDK19 RCC1 CLEC2B STX4 RBL1 SMARCB1 RAB10 SETD9 TANC2 GLE1 SPMIP6 PGS1
Column: 41388_2019_868_MOESM2_ESM.xlsx-Supplementary_Table_1-Unnamed_115
Caption: frequency of copy number gains and losses recapitulated findings from previous studies (Supplementary Fig. **1a–d**)  Supplementary Tables (PDF)

Genes (25): IL31RA SULT1A1 SNRPD3 DHX16 PPIC CCN4 ABCC9 PDE4B HMOX2 CHI3L2 GPR75 ZFP42 TBX4 HNF1B ALKBH1 NOP10 MDN1 NAT9 RPN2 NELL2 GRIK4 DEFB130A PRIM1 OXCT2 GNAQ
Column: 41388_2019_868_MOESM2_ESM.xlsx-Supplementary_Table_1-Unnamed_116
Caption: frequency of copy number gains and losses recapitulated findings from previous studies (Supplementary Fig. **1a–d**)  Supplementary Tables (PDF)

Genes (26): PRKAB1 NSMCE3 RRAGC CPNE3 MLX EIF2B2 SOX10 CHRNB2 YWHAQ LPCAT3 TSPYL4 PITPNC1 KRTAP24-1 TPD52L3 RPS21 JMY GNG10 SPATA4 RIPK1 PDZK1 NFE2 SULT1A3 HP GRM5 PPP2CA LMTK1
Column: 41388_2019_868_MOESM2_ESM.xlsx-Supplementary_Table_1-Unnamed_117
Caption: frequency of copy number gains and losses recapitulated findings from previous studies (Supplementary Fig. **1a–d**)  Supplementary Tables (PDF)

Genes (26): IER3 TMEM171 RRBP1 HPR FOXH1 P3H1 CKS1B PSMD9 PGM1 PPP2R2B OR4D1 THRA TBX6 ENPP6 UFL1 EMC7 IL33 KRTAP27-1 SLC11A2 GTF2A1L GOLGA1 TMEM94 SREBF2 GSTP1 MTA1 KLRG1
Column: 41388_2019_868_MOESM2_ESM.xlsx-Supplementary_Table_1-Unnamed_118
Caption: frequency of copy number gains and losses recapitulated findings from previous studies (Supplementary Fig. **1a–d**)  Supplementary Tables (PDF)

Genes (26): PNMA1 ASB5 SMAP2 PA2G4 PURA PHF3 STON1 TRPA1 CACNG5 PTPN11 ELOB TNFAIP1 PRP4K PI4KB SDC4 HSBP1 GUCY1A2 GOLGA2 SSTR3 TMEM174 PAK6 CLCA1 DMAC1 MICU3 EIF4A3 LRRC23
Column: 41388_2019_868_MOESM2_ESM.xlsx-Supplementary_Table_1-Unnamed_119
Caption: frequency of copy number gains and losses recapitulated findings from previous studies (Supplementary Fig. **1a–d**)  Supplementary Tables (PDF)

Genes (24): ATPAF1 CCNE2 SEMG1 RPS6KA5 TFAP4 H2AX MRC2 POC5 H3C7 EMILIN1 HEY2 HSD11B2 TOP2A PCBP2 GPR21 CACNG4 KNL1 ST13 PTPRB RAD17 EMG1 ADAMTSL1 CLK2 KRTAP19-8
Column: 41388_2019_868_MOESM2_ESM.xlsx-Supplementary_Table_1-Unnamed_120
Caption: frequency of copy number gains and losses recapitulated findings from previous studies (Supplementary Fig. **1a–d**)  Supplementary Tables (PDF)

Genes (26): ORC3 TRIP11 P3H3 PTPRR UHRF2 SAP30BP PDE3A HELZ ACOT12 SCARA5 GPN1 TGFB1I1 KRTAP25-1 AVEN PRKAA2 RAPGEF1 EBAG9 MEAF6 H2AC11 SEMG2 PLK3 TOP3A TBX1 HMBS HSD17B2 RASA1
Column: 41388_2019_868_MOESM2_ESM.xlsx-Supplementary_Table_1-Unnamed_121
Caption: frequency of copy number gains and losses recapitulated findings from previous studies (Supplementary Fig. **1a–d**)  Supplementary Tables (PDF)

Genes (24): PRKAB2 PDE6H DNAJC7 TAF1L CNN3 H2BC11 MAPRE3 SRSF6 TCF20 ATP10A HSF4 RASGRF2 SREK1 NRXN3 MED13 SLC29A2 AKAP3 NT5C SPMIP2 PXMP2 EXO5 MSC TNP2 GRIN1
Column: 41388_2019_868_MOESM2_ESM.xlsx-Supplementary_Table_1-Unnamed_122
Caption: frequency of copy number gains and losses recapitulated findings from previous studies (Supplementary Fig. **1a–d**)  Supplementary Tables (PDF)

Genes (26): HSPA8 USP17L2 SLCO1B1 MTO1 TUBG1 KRTAP20-4 GCM2 ALYREF KCNB2 TRIM60 SLC4A1AP SLPI SLC38A9 PXN GSN ELOVL1 IRF8 GJD2 TPSAB1 PRKACB AKAP5 PDE1B CDR2L RPS14 CNR2 TCN2
Column: 41388_2019_868_MOESM2_ESM.xlsx-Supplementary_Table_1-Unnamed_123
Caption: frequency of copy number gains and losses recapitulated findings from previous studies (Supplementary Fig. **1a–d**)  Supplementary Tables (PDF)

Genes (25): MARVELD2 KRTAP22-2 TSC2 MRPS7 COL8A2 RAD51AP1 EFR3B PKN2 TEF IGFALS VTN STARD9 RPS23 RBM46 MRPS15 HNRNPK HSPB2 RECQL4 SIGLEC1 ASF1A RAB5B CD83 DCAF7 SPTLC2 PFDN5
Column: 41388_2019_868_MOESM2_ESM.xlsx-Supplementary_Table_1-Unnamed_124
Caption: frequency of copy number gains and losses recapitulated findings from previous studies (Supplementary Fig. **1a–d**)  Supplementary Tables (PDF)

Genes (25): LINGO2 MYT1L C4orf46 PFKM SKP1 MIER3 COL9A2 HSD17B3 CDYL LRRC14 TIMP3 SNAI1 ABCA10 TUFM KRTAP21-3 DNAJC4 VPS18 PNISR RAN PCGF2 ZFP69B IL4R UTP18 PSMA5 BAG5
Column: 41388_2019_868_MOESM2_ESM.xlsx-Supplementary_Table_1-Unnamed_125
Caption: frequency of copy number gains and losses recapitulated findings from previous studies (Supplementary Fig. **1a–d**)  Supplementary Tables (PDF)

Genes (26): TTC39B SLC6A7 IBTK PIK3C2G CDC20B RNF112 ABCA9 WDR43 CLDN5 COL11A1 LY86 TIGD4 ERI3 EMC2 ITGAD RAP1B PSMB4 NUGGC RNFT1 SQOR TSPAN9 HTR3A ATP5MJ UBE2I DNAJA1 SNAP25
Column: 41388_2019_868_MOESM2_ESM.xlsx-Supplementary_Table_1-Unnamed_126
Caption: frequency of copy number gains and losses recapitulated findings from previous studies (Supplementary Fig. **1a–d**)  Supplementary Tables (PDF)

Genes (24): IGHMBP2 HSPA5 TMEM154 UMOD PSMD4 RIMS2 ITGAL COL16A1 SAXO1 C1orf50 RBMS2 ZNF106 STRAP LPIN1 JPT1 PKP2 MOXD1 SLC12A2 ABCA8 TENT2 SNRPB ZNF207 EEF1E1 CDC42BPB
Column: 41388_2019_868_MOESM2_ESM.xlsx-Supplementary_Table_1-Unnamed_127
Caption: frequency of copy number gains and losses recapitulated findings from previous studies (Supplementary Fig. **1a–d**)  Supplementary Tables (PDF)

Genes (25): TMEM53 ZNF366 UQCRC2 RASSF8 AFG2B FREM1 MTSS1 SNRPB2 TMEM192 PTGER3 TUBD1 TAF15 TCL1B IL10RA MDC1 ITGAM SENP6 COPA BAIAP2 POU6F1 PSME4 RDH5 TNC TST SLC22A4
Column: 41388_2019_868_MOESM2_ESM.xlsx-Supplementary_Table_1-Unnamed_128
Caption: frequency of copy number gains and losses recapitulated findings from previous studies (Supplementary Fig. **1a–d**)  Supplementary Tables (PDF)

Genes (25): PTGFR PTDSS1 HIRA AKIRIN1 FAM151B TACO1 RND2 PRR4 RFC5 RGS6 IARS1 ATP5PD PUM2 IL18 CPT2 RWDD4 PPP1R1A BRD10 ZNF75A SLC22A5 RIPOR2 ITGAX CHAC1 SNTA1 FBXL4
Column: 41388_2019_868_MOESM2_ESM.xlsx-Supplementary_Table_1-Unnamed_129
Caption: frequency of copy number gains and losses recapitulated findings from previous studies (Supplementary Fig. **1a–d**)  Supplementary Tables (PDF)

Genes (26): SLC17A5 PIP4K2B C8orf58 PHB2 HECTD3 INCENP ZNF174 ZNF623 SOX12 RHOQ IFNA1 PRIMPOL CRABP2 APPBP2 UBE2L3 SMN1 RFX4 KCNV2 KATNBL1 PTGFRN ZSCAN12 SUSD6 KARS1 S100Z MRPL27 PRB1
Column: 41388_2019_868_MOESM2_ESM.xlsx-Supplementary_Table_1-Unnamed_130
Caption: frequency of copy number gains and losses recapitulated findings from previous studies (Supplementary Fig. **1a–d**)  Supplementary Tables (PDF)

Genes (25): CCDC125 SMN2 FOXN1 ABCD3 UFD1 SPAG4 PRB3 AMZ2 ST6GALNAC2 TRIML2 KIAA0586 WASHC5 GLIS3 KIFC3 WDR76 KLRK1 KIAA0319 HAAO INPPL1 DEFB135 BEND5 IFNA2 CRP ZNF200 RPL6
Column: 41388_2019_868_MOESM2_ESM.xlsx-Supplementary_Table_1-Unnamed_131
Caption: frequency of copy number gains and losses recapitulated findings from previous studies (Supplementary Fig. **1a–d**)  Supplementary Tables (PDF)

Genes (26): DLGAP5 GNA13 STT3A CCDC110 STK38L RPL41 DEFB136 IFNA4 RABGGTB ZNF205 CNTNAP1 NUP153 MRPS23 NTSR2 CRYZ SNX2 YRDC C9orf72 UPK3A TMEM62 KIF22 SRC FILIP1 PRB4 HHLA1 GAPT
Column: 41388_2019_868_MOESM2_ESM.xlsx-Supplementary_Table_1-Unnamed_132
Caption: frequency of copy number gains and losses recapitulated findings from previous studies (Supplementary Fig. **1a–d**)  Supplementary Tables (PDF)

Genes (25): CCDC171 SESN1 PRH1 RANBP9 CSF1 RAP1A RPLP0 CMYA5 SRMS ZNF213 PTRH2 LCAT ERC1 VPREB1 SEPTIN9 IFNA5 TRIB1 DEFB134 SEMA6D PPCS KCNJ1 TCAP CYP4V2 SPINK1 PRKD3
Column: 41388_2019_868_MOESM2_ESM.xlsx-Supplementary_Table_1-Unnamed_133
Caption: frequency of copy number gains and losses recapitulated findings from previous studies (Supplementary Fig. **1a–d**)  Supplementary Tables (PDF)

Genes (24): KCNJ5 AREL1 SSTR4 ANKRD31 OSTM1 FAM219A WNT7B GABARAPL1 MAF SLC17A4 CSF3R ZP2 RFX5 CD300C SPG11 AOC3 RIDA PRH2 SPOCK1 RASGRP3 RPS26 MNMIP1 LUC7L3 IFNA6
Column: 41388_2019_868_MOESM2_ESM.xlsx-Supplementary_Table_1-Unnamed_134
Caption: frequency of copy number gains and losses recapitulated findings from previous studies (Supplementary Fig. **1a–d**)  Supplementary Tables (PDF)

Genes (24): ELL3 PRIM1 QPCT IFNA7 KRTAP5-9 TECPR2 XBP1 RAB40B NDRG1 CLIP1 IFFO1 TRIM10 SDK2 NDUFAF4 FAM86B2 SNIP1 SERINC5 SRP19 MAZ STAU1 CSRP1 USP7 BECN1 TUSC1
Column: 41388_2019_868_MOESM2_ESM.xlsx-Supplementary_Table_1-Unnamed_135
Caption: frequency of copy number gains and losses recapitulated findings from previous studies (Supplementary Fig. **1a–d**)  Supplementary Tables (PDF)

Genes (25): RPE65 LURAP1L FAM20A TSLIG3A STK4 KRT38 YWHAH FADS1 PRKAG1 TAF7 CTBS NECAP1 DSE GOLGA5 CPQ ZMYM1 RNF175 IFNA8 TLK2 ZNF705D FLOT1 NPRL3 MC1R NIPA2 TSPAN31
Column: 41388_2019_868_MOESM2_ESM.xlsx-Supplementary_Table_1-Unnamed_136
Caption: frequency of copy number gains and losses recapitulated findings from previous studies (Supplementary Fig. **1a–d**)  Supplementary Tables (PDF)

Genes (24): MBTD1 MED6 ZNF70 FADS3 PRPH CHST6 SNN FGFR1OP2 KRT37 COXFA4L3 POLG2 KIAA0319L RNF180 HDDC2 IFT172 TAF9 RPL5 AURKA SLC17A2 IFNA10 ATXN2 NCOA2 CTH IFNE
Column: 41388_2019_868_MOESM2_ESM.xlsx-Supplementary_Table_1-Unnamed_137
Caption: frequency of copy number gains and losses recapitulated findings from previous studies (Supplementary Fig. **1a–d**)  Supplementary Tables (PDF)

Genes (24): MEFV ZC3H12A BCAS3 TAF4 ZDHHC21 COLEC10 GPHN KRT36 SH3YL1 TRIML1 PTHLH SORT1 AXIN1 IFNA13 VWA5A ZNF74 CDIN1 CTPS1 SREK1IP1 CLEC4E TBCA SELPLG CYB5R4 CD300A
Column: 41388_2019_868_MOESM2_ESM.xlsx-Supplementary_Table_1-Unnamed_138
Caption: frequency of copy number gains and losses recapitulated findings from previous studies (Supplementary Fig. **1a–d**)  Supplementary Tables (PDF)

Genes (22): CIITA TMEM11 ANKRD34B SFSWAP TWF1 IFNA14 VTI1B CTSK GALNT8 PLA2G10 KHDRBS3 TCEA2 DGCR6 PRSS16 LRP5 TUBE1 ZFYVE19 TCF7 TMC6 ACER2 SLC38A12 GJA9
Column: 41388_2019_868_MOESM2_ESM.xlsx-Supplementary_Table_1-Unnamed_139
Caption: frequency of copy number gains and losses recapitulated findings from previous studies (Supplementary Fig. **1a–d**)  Supplementary Tables (PDF)

Genes (25): DOC2A IFNA16 LTBP3 ERLEC1 PTPRO KSR1 ANKRD37 SHMT2 GPR162 TCF15 FRMD5 BTN3A3 CTSS RNF43 SLC16A1 FBLN5 DDX42 MTRES1 MCIDAS HYI POP1 KIF24 MMP2 LZTR1 TCOF1
Column: 41388_2019_868_MOESM2_ESM.xlsx-Supplementary_Table_1-Unnamed_140
Caption: frequency of copy number gains and losses recapitulated findings from previous studies (Supplementary Fig. **1a–d**)  Supplementary Tables (PDF)

Genes (24): MKS1 CDK5R1 MAP6 RAB5B PPM1E NR2F1 ENHO CDC40 WWP1 EML4 CYP2J2 DISP2 TFAP2C BTN2A2 MMP15 STK40 STXBP3 CLTCL1 IFNA17 HIRIP3 BATF SLCO1B3 ACTBL2 PMEL
Column: 41388_2019_868_MOESM2_ESM.xlsx-Supplementary_Table_1-Unnamed_141
Caption: frequency of copy number gains and losses recapitulated findings from previous studies (Supplementary Fig. **1a–d**)  Supplementary Tables (PDF)

Genes (24): ANKRD40CL TGM2 CYP4A11 MPG IFNA21 MTX3 TGFBI HAP1 ECI2 SMARCC2 MCAM SOCS1 SYCP1 RWDD1 STMN2 SIVA1 TRIB2 ESS2 TRIM61 CHRFAM7A ZMYND12 ARSG CLEC2D RARG
Column: 41388_2019_868_MOESM2_ESM.xlsx-Supplementary_Table_1-Unnamed_142
Caption: frequency of copy number gains and losses recapitulated findings from previous studies (Supplementary Fig. **1a–d**)  Supplementary Tables (PDF)

Genes (21): THBS4 MTNAP1 TGM3 COPS7A EIF3C SNRPF PTP4A3 TAF13 HMGN4 SLC13A2 CYP4B1 ABCC1 NT5C1A NPC2 MEN1 RBMS2 SYN3 GRHL1 UBE2J1 HELT MAST4
Column: 41388_2019_868_MOESM2_ESM.xlsx-Supplementary_Table_1-Unnamed_143
Caption: frequency of copy number gains and losses recapitulated findings from previous studies (Supplementary Fig. **1a–d**)  Supplementary Tables (PDF)

Genes (20): EPN3 LGSN STAT2 RGS11 IFNB1 UBE2B GGA3 TRIM38 RNF139 MT1A THBD NRBP1 RDH5 DAB1 SCGB2A1 AHSA1 UNC119 CDC45 TAS2R9 TBX15
Column: 41388_2019_868_MOESM2_ESM.xlsx-Supplementary_Table_1-Unnamed_144
Caption: frequency of copy number gains and losses recapitulated findings from previous studies (Supplementary Fig. **1a–d**)  Supplementary Tables (PDF)

Paper: PMC6756070 (part 2 of 7)
